Paper: PMC7726592
Gene lists read by software from the paper's tables and supplementary files (Rummagene). Names were converted to human gene symbols, whatever the organism studied; row order is not kept.

Column: tvst-9-13-14.nxml--4E-BP1
Caption: and the combination of respectively significant differences (P < 0.05) resulted in six groups (**Table 2**)  Biochemical Markers (n = 69) with Significant Differences between Control 1, Control 2, or Both Controls versus All Patients with ROPEPOOSM4E-BP1SIRT2STAMPBCSTBPARK7VEGF-AESM-1SPON1SRCMMP-12TNFRSF9IL-16Flt3LVIMFADDMYD88CASP-3NEMOHSP 27eIF-4BPTPN22LITAFMPOEN-RAGECASP-8CD69LYNAXIN1ECPRETNBAFFRAGEMMP-10MMP-3IL-10FGF-21ILT-3mAmPKLK6VE-statinFGF-19ErbB4/HER4TIMTRAIL-R2TR-APTIE2NT-3TNF-R2IL-10RBGHMIC-AIL-8CEAHGFTGF-αEZRPTX3LOX-1IL-17CST1A1ITGB1BP2TNFRSF4ErbB2/HER2GAL
Genes (16): NPPB, CCL25, AGRP, AXIN1, TNFSF13B, AR, CCL20, CA9, CCL23, NGF, ADA, CASP3, CCL19, ARTN, CCL11, BDNF

Column: tvst-9-13-14.nxml--CCL28
Genes (18): CDCP1, CD5, CCL4, CST5, CD40LG, CD244, CD40, CD69, CTSL, CSF1, CTSD, CSTB, CDKN1A, CX3CL1, CD6, CHI3L1, CDH3, CXCL1

Column: tvst-9-13-14.nxml--CXCL10
Genes (13): CXCL16, DNER, EPO, CXCL13, CXCL9, CXCL6, S100A12, RNASE3, EGFR, BSG, CXCL11, EGF, CXCL5

Column: tvst-9-13-14.nxml--hGDNF
Genes (12): KLK11, IL10RB, IL10, ICOSLG, HGF, IL12B, IL18, IL17RB, IL10RA, IL13, IL17A, IL17C

Column: tvst-9-13-14.nxml--IL-1ra
Genes (13): IL6, ITGB1BP2, IL2, IL6R, IL4, KLK6, LILRB4, IL5, IL7, ITGA1, IL27, IL20RA, IL2RB

Column: tvst-9-13-14.nxml--LEP
Genes (15): CCL8, MB, MMP10, LIF, MMP3, CCL2, MMP12, MICA, LITAF, LIFR, CCL7, CCL13, MIA, XPNPEP2, LYN

Column: tvst-9-13-14.nxml--MMP-7
Genes (15): PRSS8, PECAM1, NTRK3, SELPLG, PAPPA, CD274, TNFRSF11B, PRL, OSM, MPO, NTF3, MYD88, NRTN, PARK7, IKBKG

Column: tvst-9-13-14.nxml--PTPN22
Genes (14): TF, TEK, REN, RETN, SLAMF1, KITLG, SRC, SULT1A1, SIRT2, PTX3, SPON1, THPO, REG4, SELE

Column: tvst-9-13-14.nxml--TM
Genes (15): TNFRSF1A, TNFSF10, PLAUR, LTA, VEGFD, TNFRSF4, TNFRSF1B, TNF, TRRAP, TNFSF12, TNFRSF9, TNFRSF10B, TNFSF14, TNFSF11, TSLP

Column: tvst-9-13-14.nxml--Unnamed_1
Genes (47): S100A12, RNASE3, TRRAP, XPNPEP2, IL10, IKBKG, LITAF, LILRB4, GAL, FADD, MMP3, MMP10, TNFSF13B, MICA, PTPN22, TNFRSF9, NTF3, KLK6, ITGB1BP2, VIM, CASP3, SULT1A1, SIRT2, TEK, EPO, HGF, LYN, MYD88, PARK7, TNFRSF10B, FGF19, ESM1, PTX3, TNFRSF4, MMP12, CSTB, RETN, MPO, IL17C, CD69, EZR, TNFRSF1B, SPON1, SRC, OSM, IL10RB, AXIN1
